Paper: PMC11021475
Gene lists read by software from the paper's tables and supplementary files (Rummagene). Names were converted to human gene symbols, whatever the organism studied; row order is not kept.

Column: 41467_2024_46906_MOESM1_ESM.pdf-4-Unnamed_0
Genes (6): GNA11 BAP1 FOXD4L3 MUC4 SF3B1 ODF1

Column: 41467_2024_46906_MOESM7_ESM.xlsx-Supplementary_Table_3-Supplementary_Data_4_UMIS_gene_list
Genes (1542): C5AR2 GZMB COL7A1 LMTK1 ATP2A3 MNT CLNK PAQR6 GPRC5A PIM1 NR4A2 ZFPM1 CRIP1 MT-ND3 LGI4 LRRC15 PLXDC2 CCNL2 GBP1 KMO NRGN SLC11A1 MAFB LEF1 ICAM3 RPS12 LY6K TTN APBB1IP RPS18 KBTBD8 ASIC3 PTK6 MAPK13 C4orf50 EGR1 KLF2 BICDL1 SH3BP5 ZNF560 ZNF99 TNFRSF13C FCRL3 S100B RPS23 KMT5C MAPK8IP3 NKX2-2 KIAA0319 PKHD1L1 ZNF703 LIPH NPIPB5 RASSF5 KLF8 NELL2 PRR12 ARHGEF1 RASAL3 PTPRE RASGRP4 LOXHD1 LYZ CCR4 HOXB6 FLT3LG LILRB4 APOBR PLPPR4 INAFM1 SERPINB9 LIPN MARCO CCNJL CD163 TNFAIP3 SLC43A2 CLCF1 DNAH17 HES4 FXYD5 TG PER1 LRRC37A PIK3CG TFEC LMNTD2 MMP19 HIVEP3 PDE4D PLBD1 LAT TUBB1 RHOB PILRA IFIT1 MADCAM1 TRIM22 CEBPA ELAPOR2 SP140 MT-ND2 PNP COL19A1 HLA-DQB2 TRPV2 AKNA CASS4 SIGLEC14 SPACA6 DAPP1 PTPRC ZNF793 LRRTM2 SLC22A4 VPS9D1 CHRDL1 IPCEF1 CD8B KLRK1 PTGER2 TNNT3 SFI1 H3C12 TMEM156 HDAC9 EIF2S3B PROK2 FRMPD3 SLC38A5 NR4A1 CDT1 HLA-DRA RGS18 CXCR4 SIK1 SUCNR1 HCAR2 IL18R1 SERTAD1 ABO IL15 CXCR5 RUNX2 LILRB1 UBXN11 RUNX1 CPT1B CD69 CCDC194 RASGRP1 H2AC11 PLEKHG2 ANO8 PIK3R6 RCSD1 PAX8 FFAR1 GPR84 TIFAB C11orf21 SNX20 NOP2 RNF31 GPSM3 TM4SF19 PTPN7 WDR86 OLR1 VAMP1 EVI2A ITGAX F13A1 GLIPR1 JAKMIP2 SMPD3 EOMES LILRA1 TYROBP NEFL PYHIN1 F3 HK3 CIMAP1B TNIK CPNE5 FCGR2B RIPOR2 STX1B TIAM1 TYMP DDX3Y HS3ST3B1 CX3CR1 SNX10 SAMSN1 FAM193B MROH6 MATK SLC25A34 RPL11 HAPLN3 FCER1G LSP1 MYBL2 SYTL3 ABTB3 ADORA2A CA2 CEBPB H1-10 RHOH USP9Y DTHD1 MARCHF1 MT-ATP6 MYO15B GPR171 RAB44 PRRG4 SLC7A7 SIDT1 TENT5C IFI16 ULBP1 CD38 TBC1D3L CEMIP ACAP3 CD2 CCR5 BMAL2 RCN3 EPSTI1 NPTX2 TIMP1 PCDHA8 MAP3K10 NPIPB4 ELOVL7 ANKRD22 DLG4 LFNG KRI1 HORMAD1 ISG15 TPBGL ZNF580 PLCH2 GZMA GZMK YJEFN3 SPHK1 ZNF676 KCP MSH5 SLC16A7 IL27RA CHIT1 ARHGAP15 RASGEF1B RSL24D1 CXCL14 ZNF296 FKBP5 ALOX15B ZNF467 TSTD1 ALOX5 ZBP1 LILRB3 CXCL3 ZNF492 VDR EML5 RELB CCR1 IER5 FUCA1 SELENOT GIGYF1 NBEAL2 ITK HEATR9 SLC9A7 B3GNT5 RPS14 SEMA6B SIX1 CD36 LRRK2 BCAS4 CCL5 EIF4A1 BIRC3 PCNX2 MX1 H4C13 NLRC3 HLA-F ITGB3 CEACAM3 VSIG4 JUN CNN2 PPP1R13L AMZ1 CD72 CXCR2 CD83 LILRA6 SLAMF7 THEMIS ARHGDIB FLT3 CD300LF LMTK3 CCL4 FOXP3 BCL11B PLP2 PIDD1 FGFBP2 CCR2 TUBB3 S1PR4 CACNB1 FGL2 PLK3 ATAD3B GNA15 ADAMDEC1 HPSE2 SIGLEC1 ESPL1 RASAL1 HCST ELFN2 PLEK S100A8 IRAK2 FCAR COTL1 MX2 VAX1 ZNF683 RAB39B KCNJ2 TBX21 CHST7 ZFP36 IL21R ICOSLG FBN2 CXCL11 KLRD1 SNAI1 C1orf162 RAD54L NAP1L2 C17orf107 IL18BP PARP8 HDAC10 TES POLQ DENND2D CREB5 GPR18 NLRP3 CD48 ABCA7 ARHGAP30 HLA-DPA1 PLAC8 RELT CLEC12A MCTP2 IER2 ANK1 HLA-DQA2 SAMD3 BCL11A PTGDS SCN1B HLA-G LRRC56 ADCYAP1R1 OMG COL9A2 SASH3 ERAP2 SEMA3B CCDC57 CYFIP2 CD3E KDM6B TRERF1 ITGAD HBB RNF125 CHRNE CD248 TAP2 TEKTIP1 ANPEP GAPT MFAP5 PPBP GADD45G U2AF1L4 ZNF316 CAMK4 CCDC180 DOK2 SQOR CD19 FCGR1A TREML2 MT-ND5 CHTF18 HLA-DOA WARS1 CD300E PLA2G2D IDO1 GCH1 MGAM RAC2 SYCP2L SCARF1 DRD4 IGSF9B NLRP6 DUSP2 GPAT2 AGAP2 ADM IQCN LONRF3 CEP295NL CCL3L3 CRTAM PSTPIP1 CD22 SH3TC1 ATG16L2 WAS NOTCH2NLC PLA2G7 CLEC7A CACNA1F CXCL2 GLIPR2 AMPD3 CXCR3 PTPN6 MN1 PPP1R12C CDA AOAH ANKLE1 SH2D1A ARK2C ICOS RPS27A CLEC10A MT-CO1 MUC1 GPR65 THBD NRIP3 ATF3 DENND3 PMAIP1 SCML4 LIPA CRISPLD2 SGK1 MPIG6B CD52 ARHGAP27 TEDC1 LTB4R S100A9 GARIN4 TOX2 ENGASE KCNK6 CDHR1 DOCK2 ICAM4 ADGRE3 DOCK10 LEKR1 CXCL13 APOBEC3A NOD2 CCDC141 IFI27 MMP25 PANX2 LGALS2 STAP1 ZNF665 TNNI2 LTF NCKAP1L TNFSF14 CCDC159 GRIP2 H4C3 DOK3 PMFBP1 PCDHA3 PABPN1 PDE1B TNFAIP6 SLCO4C1 IL12RB1 CD84 CMTM6 BMP6 IRAK3 P2RY13 IGSF6 CROCC2 IFI44L TNFRSF1B LRRC25 HCN2 CCL3 ANO2 PPAN MYO15A CIITA TRIM72 ITGB7 RGPD2 UBALD1 HBA1 DDX11 RPL32 TGFB1 KLHDC7B TRPM2 KCNAB3 NFKBIZ IL32 IL2RB FTL RPH3A PLAU RPL27 HOXB13 MS4A1 ESR2 MAP3K5 MIDN CRYBG1 ALOX5AP SLC38A1 FCGR3A TMEM38B PCDHA10 SLC16A6 SPI1 RPS13 SLAMF8 STARD4 FCGR3B BTBD19 PIK3R5 TPO CRTC2 OSM NCF1 IL1RN NCR1 DGKA ANTXR2 TTC24 FCER2 LAPTM5 CXCL5 RPS27 HLA-DRB1 FAM50A OPRD1 SLC16A3 MZT1 STEAP1B VAV1 NEDD9 STAG3 ADAP1 ZMIZ2 BTG1 SEMA4A MMRN1 PCED1B PAX5 CXCL16 SLC2A6 LCK CRACR2B FBRSL1 HSPA6 TIGIT SYTL1 PF4 JAML MIA PRDM8 TNF LAMB3 LAMP3 G0S2 ARHGAP26 NTNG2 C11orf91 RPL21 SERPINB2 CD247 TAMALIN MYH3 PRKCB ACKR1 SLFN12L GATA2 PTK2B CDH15 ICAM5 NCAM1 CORO1A DGKG TMSB4X TCL1A FCGBP DPYD SETBP1 ZBED2 CNN1 SAFB2 TNFRSF25 HOXA11 FAAH2 TREM1 FCRLA IL2RG CYTH4 SELPLG PLEKHG4 SLC2A5 TNFSF8 LTB HCAR3 PI3 DUSP10 AVIL CD96 EBF3 SIM2 SEL1L3 TAL1 ACSL5 ZNF257 LGR6 SYN1 TSPAN5 BIN2 LCP1 CD300LB BCAT1 TMEM63C GNLY LAIR1 DDX47 CD79B SOX12 CD177 CHADL MYO1F FTH1 MCEMP1 MAP4K1 CEBPD SPTBN4 CCL20 VAMP8 PNLDC1 NPIPB3 AJM1 ELMO1 CXCL9 EGF CADM3 HOXC4 NLRC4 CD28 STX11 PRRT2 FGD2 HCK FOSL2 GSTM2 CD68 SH2D3C DLL3 GRIN2D HLA-C UBASH3A CSGALNACT1 TRAF3IP3 GZMH TNFRSF4 GPR132 P2RX1 TLR2 EGR2 ADAMTSL4 PDE4B TNFRSF10A IFI44 ANKRD33B LRRC37A2 SH3BP1 FOSL1 ZNF865 SIGLEC9 HOXB3 EHD1 CAVIN2 RPS8 CKB TCIRG1 CLEC4E B2M MGAT3 LPAR1 SIRPB1 SIGLEC12 IRAG1 EGLN3 BLK NOXA1 MYO1G TNK2 IL18RAP REC8 EEF1A1 PKIA LRCH4 IFNG GSDMB TNIP3 CTSS ULK1 SFRP2 SH2D2A VIPR1 VCAN HLA-A BASP1 MEDAG CRTC1 IGLL5 RAB31 TTC22 NBPF26 NBPF19 CD82 CDC42BPG SLC39A8 CD8A GDPD3 MNDA PILRB SLC49A3 FASLG JAK3 KEL CD300A STX4 SOCS3 HOXA3 PRKCG CXCL1 TNFRSF14 NLRP2 PDE4C PRKCQ GK RPS29 GPC2 IRF7 PPP1R16B ST8SIA4 RUFY4 RTP5 KMT2B KCNJ15 RGS2 TSPAN32 COL20A1 FAM107B IRF8 VEGFA DDIT4 ZC3H12A GP1BA LSMEM1 PRF1 CXCR6 PPP2R2B MT-ATP8 PTGIR ABI3 UCP2 OASL C13orf46 CDH23 STAB1 TLR7 INPP5D KCNA3 LST1 DNAJB1 AKAP19 CES4A CLEC17A C5AR1 FBRS PRR7 PYCARD ICAM2 NEFH COL13A1 IRF1 MS4A7 CD6 D2HGDH CCN5 DERPC NCF4 SORL1 STK17B CTLA4 MAN1A1 PTP4A1 POU2F2 CALHM6 ADIPOQ TMEM71 CFAP45 RPL41 RPL15 HBA2 L1CAM XCR1 PBX4 PTGDR CYBB SPOCD1 TRIM58 RPS4Y1 GOLGA8A CD109 GMFG CYP1B1 NCOR2 ABTB1 ARPC4-TTLL3 ARL5B AHR PI16 TIPARP RIPK3 CAPZA1 TFEB NLRC5 LIF MS4A14 TMPRSS13 ANXA1 BMX AREG KCNJ6 MMP23B SPATC1 SEPTIN1 PRSS21 RASGRP2 S100A4 PLCB2 ELAPOR1 ITGB2 RPS10 SGPP2 TNFRSF10C TLR8 CSTA SEMA3C SYK FFAR2 CDCP1 TNNT1 KCNJ10 LAT2 MAP3K8 PTCRA ITGAL SOCS1 EIF1AY HLA-DOB TRPV3 MZB1 RNF166 MT-ND4L PRSS23 TMEM150B LY6G5B SIRPB2 TGM2 CD4 TMC8 SF3A2 SRGN UNC13D TNFAIP2 NUAK2 ZGPAT CLEC5A VWF EGR3 PADI2 PTPN22 NRROS EPHA4 C20orf204 NEIL1 JMJD7-PLA2G4B GFI1 SEC31B SPTBN5 TNFSF9 HSH2D PHF21B LCP2 IFI6 HMOX1 LILRA5 L3MBTL1 SRRT JCHAIN CHST2 HOXB4 PSMA2 TOGARAM2 IFI30 CD1C RTN1 CD47 PSMB9 CITED2 ANO9 BICRA MMP12 HOXC8 SIRPG CSF2RB DDX60L DPEP2 HCLS1 TMEM88 BLNK KIFC2 MXD1 MT-CO2 APOL6 OSCAR P2RY10 RSAD2 GRAP2 GBP2 GPRIN3 EME2 HBEGF RHCG HOXC6 ACOT11 AVPR1A GCNT4 KYNU ZAP70 IFITM1 U2AF1 RNF208 SLC7A11 ARHGAP4 SLAMF6 TNFAIP8 ADAM8 HTRA4 ADAM28 SOD2 MMP9 MT-ND1 NLRP12 TRAT1 TSPOAP1 GPR160 LAX1 PID1 ALG1L2 CCND2 REXO1 INSIG1 HLA-B SKOR1 AFF2 MACC1 CCL2 LOC102724594 ST6GALNAC1 KLHL6 DENND1C ODAD1 CLEC2B PIK3AP1 ARHGAP45 AGER ENO2 B3GAT1 NFATC2 IL1B ACTG2 CSRNP1 FOSB PLIN2 TOX RAB27B VSIR ARHGAP25 CACNA1I NFAM1 HLA-E RPS15A MEFV MUC16 DYSF FMNL1 APOL3 P2RX5 FYB1 NKG7 RGCC H3C2 DDX39B BTG2 ERMN CUBN TCERG1L IER3 CD300C H2BC9 DUSP1 TRIB2 PADI4 BATF2 GMIP CD3D HRH2 IFIT2 BEST1 PDCD1 MFNG CHI3L2 FCGR2A CDK11A SLAMF1 SPDYA C16orf54 DHRS3 KIF19 EMB PDGFD NPIPB11 EVPL APOL4 HLA-DQA1 ARHGAP9 ARL11 RGS1 TSPYL2 CNR2 THEMIS2 HOXD9 CCDC88B SHOX2 ARHGAP6 ASTL CEP131 CLEC1B SEMA3A SELL PLAUR SLCO4A1 ID2 PLCXD2 VAV3 CARMIL2 PLCB1 LY75 OAS1 ZNF385A TSPAN13 IKZF3 HLA-DPB1 ZMYND15 IRAG2 JUNB ADCY4 ZNF831 PARVG CHST15 LAG3 OLIG2 LPAR2 SIGLEC10 HOXA10 RBP7 CFD TBC1D2 JUND SHISAL2A ISG20 RNF212 UTY ZNF382 DPP4 HAS1 DUSP4 POMC H3C10 H4C6 TCN1 AIM2 CCDC17 SLC35F2 BCL3 PARM1 IKZF1 DOT1L ST8SIA1 NCF2 BCL2A1 EVI2B STAT4 STEAP4 SULF2 CBFA2T3 ARHGAP33 STXBP2 ADGRG3 WIPF1 AKAP5 IQCJ-SCHIP1 GBP4 FGD3 NLRP1 MT-CO3 ZDHHC2 OAS2 ZFY HACD4 GLT1D1 MPZ BATF ID1 NFKBID CCL8 CAMK1D MUC20 TPTEP2-CSNK1E PTAFR CFP IGF2BP3 MS4A4E SH2B2 CD86 LYPD5 ERICH1 TSC22D3 GPR174 THBS1 TNFSF10 SEMA7A TUBA4A CD27 CDCA2 RAB37 PCDHA4 HOXC10 GPAT3 LDLR HOXB7 ARAP3 COLEC12 CCRL2 KCNC3 BTLA KCNMB1 GARIN1A CLASRP RUBCNL DNER NPTX1 ADAM19 SPOCK2 CST7 CCDC9 NFATC1 IFITM2 ZNF208 ROBO3 POLR2J2 SLC15A3 RILPL2 CCDC69 PARP15 NR6A1 PTGS2 CD74 STX1A GPR162 MAFA SNRNP70 NAMPT CDK11B TC2N SIT1 MICAL1 IL1R2 LCNL1 PRDM7 HIC1 GPR15 FGF7 PDLIM7 IL10RA GBP5 KHDRBS2 CD93 ZNF90 PIGA UBE2L6 DEF6 TMEM158 GIPR PHLDA2 PCDHA5 SPOUT1 CD226 ITGA7 CXCL10 STK26 CASP1 SYT17 STK32B RPS21 PLD4 ADGRG5 TLL1 SHFL APOL1 EREG RASD2 KDM5D CTSW P2RY14 ETV7 KIF21B KLF10 FCHO1 PHLDB3 DUSP8 ATG2A ADRA2B H3C8 MT-ND4 SLA IL7R CARD9 ARRDC5 GZMM HFE KLF4 FCRL1 LDHC NUGGC HLA-DMB POLR2J3 MAFF FAM178B YPEL4 MYBPC3 DES MBNL3 SECTM1 RGL4 VENTX ITGAM FERMT3 CASZ1 PTGER4 AGPAT4 CELSR3 ACAP1 ACSF2 HS3ST3A1 CCL4L2 SLC2A3 TTLL3 ZC3H12D ABCD2 ZNF439 GADD45B CDKN1A XAF1 MCUB NFE2 PPP1R15A CD14 CMPK2 ARRB2 CR1 MYCN ITM2A SPAG4 KCNE1 IL18 RPSA2 IFITM10 PERM1 WDR97 SCART1 CYTIP PLAAT4 RPL39 CD53 ANKDD1A IL24 EPHA1 CYSLTR2 PRDM1 S100A6 IL12RB2 AFF3 ZBED6 PRAM1 FCMR FABP4 AK5 SAMD14 NIBAN3 CD7 SLA2 PSMB8 TBC1D10C FAM229A CD3G TAF1C ARAP2 TMEM154 PLEKHN1 SBNO2 BANK1 FCRL5 WDFY4 EBF2 TEX14 TNFRSF9 PCDHA9 ZNF414 RPS28 RUNX3 FHAD1 RPL35A MS4A6A TNFRSF8 MYB ENPP4 TMEM45B KLRB1 MT-CYB PRSS53 GPR183 NFKBIA TNFRSF18 POU2AF1 MGLL TLR10 TGFBR1 ZBTB32 UPP1 TESPA1 SKAP1 ADA2 SLC46A3 FCN1 EVL SPIB SELP FCRL6 LILRA4 IL4I1 AQP9 CXCR1 CPQ FCRL2 PACSIN1 CD5 OLIG1 LOC102723407 ST14 CR2 C19orf38 TMEM255B VNN2 PIM2 FPR2 PTGES MCTP1 MKRN3 FHL5 TNFRSF10D PHACTR1 HPSE IL6 RAB4B PATL2 TNFSF15 LILRB2 SPRED3 HEXD AIFM3 AIF1 PGGHG PCDHA7 SRRM2 GNG2 KCNMA1 COXFA4L3 PDE3B PSD4 MBD6 CCR7 ARL17B FGR DOCK3 GSTM1 CXCL8 ITGA2B CAPG LENG8 RAB33A MFSD2A TAP1 CSF3R CARD16 TEPSIN ATP2A1 GJB6 ST6GALNAC5 RIMBP2 RAB20 PELI1 KCNN4 PTX3 USP36 CDK6 MYO7B MT-ND6 SPN GATA3 LY9 LCN2 BST2 ENTPD1 CD37 FOS SH2D3A DNAH1 C3AR1 FPR1 HLA-DRB5 ARHGAP24 DLL1 ARL4C ZNF667 ADGRE1 SPINT2 IFFO1 SDR42E1 STAT1 SLC16A10 MIB2 LILRA2 SLC24A4 IFRD1 DUSP5 SULT1B1 PDE2A LOC102724971 CARD11 STRA6 CYRIA KCNIP2 MYO7A NIBAN1 ITGA4 ST6GALNAC6 FCGR2C TDRD9 RPL23 CELF2 HLA-DQB1 LGALS3 CD79A RRAD TAGAP CACNG8 RAP1GAP2 GBP3 DERL3 SP140L TKTL1 SMIM38 CCER2 MYO18B LGALS9

Column: 41467_2024_46906_MOESM7_ESM.xlsx-Supplementary_Table_3-Unnamed_1
Genes (1536): GMFG NLRP2 C13orf46 DPYD ADCYAP1R1 GZMH TNFRSF1B CD19 EIF2S3B CMTM6 CCN5 HDAC10 NPTX2 SPACA6 ADCY4 PPP1R16B CTSW SECTM1 SLCO4C1 DERL3 ZNF90 GRIP2 RIPK3 SERTAD1 KYNU PTX3 GAPT TMEM255B GPR174 H3C10 ADGRE3 DENND2D BCL11A COLEC12 MMP19 MAFB HOXA10 CHADL MARCHF1 TOX GSTM1 CLEC10A STK26 POLR2J3 PLAAT4 MYO1G MYO15B ATG2A GPR18 SBNO2 GPSM3 SLA2 CD47 BTLA ARHGAP6 PIM2 PDE4D HOXC8 CACNA1I FGF7 HOXA3 LCK ANK1 MBNL3 HOXB7 PERM1 PMFBP1 BMAL2 HCAR3 NOTCH2NLC PCED1B PLPPR4 VCAN RPL27 SNX10 MMP25 CCR5 MAPK13 POLR2J2 SMPD3 RHOB TYMP S100A6 VENTX TBC1D10C ANXA1 SAMD14 CPNE5 KCNN4 ISG20 FCER1G STEAP1B RGCC PHF21B ALOX5AP SFRP2 VSIG4 NTNG2 IL18R1 MSH5 CXCR6 CD163 SYT17 ERAP2 NPIPB11 IL4I1 SIK1 ITM2A IL18RAP WDFY4 LRRC56 CALHM6 ZC3H12D TRIM22 LAMB3 BATF RPS12 ADGRG5 UBALD1 PYCARD CRTC1 PELI1 CRIP1 RAB33A EVL ACTG2 RPL32 LAMP3 IL2RG PILRB IL27RA SLC16A3 SCARF1 RNF212 SIT1 TCL1A HBA1 ICAM2 LAT2 SH2D1A SOCS3 TPO CD74 MYBL2 CEBPB AQP9 MIDN NCKAP1L F13A1 RSL24D1 PILRA IER5 D2HGDH TEX14 H3C12 CROCC2 JUN IRAG2 DLL1 NLRP12 ARHGAP27 C20orf204 ELMO1 CD14 C3AR1 ZBED2 OLR1 AK5 ZNF865 CXCL10 KLF10 CLEC7A LILRA6 PI16 VIPR1 FOSL1 CHST2 CSRNP1 MAN1A1 CXCL14 ARL11 AMZ1 KLRK1 APOBR GP1BA GCH1 AGAP2 NAP1L2 CIMAP1B IFITM2 CASZ1 RASAL1 SLC15A3 GBP5 TMEM63C SP140L HOXB13 CHIT1 FYB1 GATA2 CXCR5 TUBB1 KDM6B ZBTB32 ITGA4 PRAM1 FCGR1A ITK FLT3LG LAT PRRT2 MGLL PROK2 CCNL2 ZNF439 SOX12 SOD2 SH3TC1 LEKR1 TG TSPAN5 PRDM1 GIPR OAS2 RPL21 IL2RB SIGLEC9 IER3 NEFL CDCP1 EGR1 PIK3R6 ZC3H12A PRDM8 COL19A1 ZNF467 FAM229A COL13A1 SPI1 TAP1 RPS23 CD3E SH2B2 OSCAR NBPF19 PATL2 PRKCG BASP1 C4orf50 PDE1B NR4A2 AHR SLC16A10 PARP8 KMT5C VWF ARL5B LIPH HOXD9 CD226 SLC38A1 NR6A1 HEXD TAP2 CCR7 MT-ND5 KCNK6 EBF3 CD83 CKB ZAP70 PI3 ENO2 MAP3K8 SLC35F2 MCUB FCRL6 CD93 KIF21B EEF1A1 SPOUT1 TLR10 SPATC1 PTPN6 TENT5C AIFM3 CYSLTR2 ADRA2B PLCXD2 LY6G5B ADAM8 MMP23B REXO1 PLEK IFIT1 CELSR3 GBP4 SIGLEC1 PTGS2 BCAS4 FAAH2 ESPL1 MN1 PRF1 PNP LRRC25 CRYBG1 FASLG MAP3K10 BTBD19 PTGDS MFNG BMX CLEC12A G0S2 HLA-DPA1 IRAK3 MT-ND2 KCNAB3 MAFF SELENOT PIM1 FCRL5 PTP4A1 CAMK4 SCML4 CCL3L3 RTP5 KCNA3 CXCL8 DENND3 ARHGAP24 LILRA4 MUC20 TFEC ADORA2A RPH3A PTGER2 CCDC17 HBA2 DDX3Y SLC25A34 LILRA5 CD96 DGKG IKZF1 MPZ MXD1 GPR15 GIGYF1 TEPSIN CACNG8 DHRS3 MADCAM1 MT-ND3 PLEKHG4 CD82 MEFV SQOR FOXP3 SYTL1 DOCK10 CXCL11 PLP2 HS3ST3A1 LILRA1 TNFRSF8 FFAR1 U2AF1L4 VAMP8 LTF CSGALNACT1 KLRB1 PDE4C FKBP5 EREG SLC2A3 SCN1B PANX2 LOXHD1 FCRL2 IRF1 AREG CEP131 PCDHA10 GZMM CYFIP2 CLEC1B TNFSF9 MYO18B PBX4 IL24 TMEM154 PLAC8 ICOSLG LDHC TNFSF10 SAFB2 CXCL3 RAB44 KHDRBS2 LY6K PTGIR DDIT4 RBP7 CCDC69 B3GAT1 FPR1 PLCH2 INPP5D AFF2 EGR2 EGR3 CMPK2 ITGA7 CD248 ADM ESR2 FFAR2 IFI30 CD177 RPS18 IGSF9B SOCS1 PDE2A IL18BP TKTL1 MS4A1 CCR1 TNIK PPBP TMEM156 OLIG1 CYP1B1 PARP15 DNER ARHGAP4 TNFAIP8 ST8SIA4 TBC1D2 UCP2 ENPP4 KCNC3 TAF1C CSF3R ZBP1 PTPN7 NLRP6 NCF1 TIPARP RPS27A NAMPT CPQ PLAU ANKLE1 ZGPAT GARIN1A MT-ND1 CRTAM EPHA1 KLF2 PCNX2 ICAM4 DPP4 TNF MT-CYB LILRB3 HRH2 SLC16A7 CCR2 SIRPB2 IFI44L CDA ATP2A3 TRPM2 MT-ND4L ABO FCRL3 HOXC10 TRIM72 GBP3 FCGR2C ITGB2 TRIM58 IL6 PPP1R13L RASGRP1 SEMA3B ST8SIA1 SPTBN5 PADI4 EMB BLNK C1orf162 CST7 IFITM10 NLRC4 NPIPB3 CD27 MBD6 MZB1 CDCA2 SLC39A8 ICOS CA2 UBE2L6 PYHIN1 DES SUCNR1 HDAC9 BLK ASIC3 CCDC9 CXCL9 DOCK3 TESPA1 LAG3 DUSP10 ADAM19 GPR160 EVI2B STAT4 ZNF831 HMOX1 CARMIL2 ULK1 AFF3 ADIPOQ IGLL5 P2RY10 PTK6 FCRL1 LILRA2 C19orf38 ELAPOR1 PLXDC2 TNFRSF14 SLCO4A1 LILRB4 HTRA4 SEMA6B STRA6 KLF4 TNFRSF10C MT-CO3 TNFRSF13C KCP HPSE TNK2 TSPYL2 CD22 MYBPC3 PHACTR1 ARAP3 DLL3 SH2D2A HORMAD1 GLIPR2 TMSB4X H4C6 DPEP2 CADM3 MS4A4E KLF8 TNFRSF4 IFNG RAB39B FBRSL1 CPT1B KBTBD8 GPRC5A PABPN1 CIITA ZBED6 MYO1F GBP1 CDKN1A CCL2 ANO8 CLEC2B TRAT1 SLC22A4 TGM2 MIB2 PRR7 TSTD1 BCL11B P2RX1 OLIG2 P2RX5 THEMIS2 NFKBID MUC16 BTG1 C17orf107 HACD4 LGALS3 HEATR9 NLRP3 DAPP1 CXCL1 S100A8 GPRIN3 IFI6 CD1C LSP1 FOSB FGL2 NUGGC NUAK2 RGPD2 RPS29 SPINT2 SRGN ICAM3 IL12RB2 LGR6 BTG2 CAPZA1 ST14 TRIB2 ENGASE CYTH4 ZFY ETV7 MAFA CLEC4E GPR84 IQCJ-SCHIP1 CD4 RUNX1 SH3BP1 CEBPA ADAM28 NR4A1 SEMA3A SF3A2 GMIP ARK2C EML5 GPAT3 LMTK3 BST2 ADA2 SLC38A5 MGAM TNFSF8 ABTB1 ZMIZ2 HLA-DOB CTLA4 CEACAM3 RRAD SKAP1 C5AR2 HLA-DQA2 DTHD1 ZNF683 RSAD2 KDM5D TMPRSS13 PRR12 CD247 SLC49A3 CAVIN2 DUSP1 FXYD5 CFD STX11 PAX8 LENG8 PKHD1L1 CCL4 SYTL3 ELAPOR2 USP9Y ITGB7 C5AR1 AKAP19 PDE3B LDLR PHLDA2 RPS28 CDC42BPG FHL5 CCRL2 VAV1 ZNF208 RAB4B MZT1 LILRB1 IRAK2 PSTPIP1 CD68 TAMALIN NKX2-2 RGS18 SPOCD1 CYBB RGL4 PPP2R2B IFI16 CCL8 DRD4 TNFAIP2 DDX39B FRMPD3 ADAMDEC1 ST6GALNAC6 NCF4 FCN1 MPIG6B CDK11B PTPRC TM4SF19 GATA3 SNAI1 EIF4A1 FTH1 CR1 IRAG1 SEMA4A CD7 SULF2 ZNF414 VAMP1 PLAUR FGD3 ARHGAP30 MUC1 POLQ SCART1 ANKRD33B UBASH3A CAMK1D OAS1 PACSIN1 LYZ LONRF3 APOL4 KIAA0319 RAB27B TC2N GSTM2 SERPINB2 TOGARAM2 CORO1A CCL5 TMEM150B LIPN IKZF3 TREML2 ZNF560 MIA HLA-G IGF2BP3 RILPL2 ZFP36 EOMES SIDT1 HPSE2 SLC2A6 KCNMA1 CNN2 KCNJ10 NRROS CD28 ARHGAP9 H3C8 CARD9 IQCN ATP2A1 ZNF676 CYTIP RPS15A TAL1 ULBP1 AJM1 CD86 RHOH TSPAN32 GZMB ZMYND15 RASAL3 ITGAD TLL1 MYH3 TMEM71 IFRD1 SNX20 CD52 MATK IL7R CLASRP CYRIA RAP1GAP2 PIK3CG CDH15 SLC2A5 HIC1 GPC2 HLA-DRB1 FCGBP OPRD1 CES4A HLA-DQB2 ERMN LIPA SPIB CHI3L2 AKNA CCNJL PLD4 PLCB1 FGFBP2 YJEFN3 SHOX2 KEL BIN2 CACNA1F SETBP1 RAC2 ARRB2 LILRB2 CD6 FOS HCK RUFY4 SLC16A6 TNFAIP3 GADD45B WARS1 FLT3 SEMA7A GNA15 S1PR4 GZMK CCDC57 ABCD2 TSPAN13 KMO LST1 SH2D3A SAMD3 LMNTD2 FERMT3 KLHL6 GBP2 FAM178B CDK6 RUNX2 U2AF1 MCTP1 HLA-DOA MARCO TREM1 TNFRSF10A PLCB2 PRKCQ PLA2G7 CCER2 TUBA4A AGPAT4 DNAH1 NOP2 PPAN CXCL13 SRRT TEKTIP1 RPS8 ITGAL ID2 AGER ARHGAP26 DNAJB1 PCDHA7 KCNMB1 RASD2 SYN1 HES4 FCGR3B IL15 THBD SEPTIN1 ICAM5 PRRG4 HAS1 TMEM45B MCEMP1 BICRA RAD54L NFKBIZ H4C3 KMT2B HLA-F DENND1C MFSD2A PPP1R15A CLEC17A CD69 TCN1 CD37 MAP3K5 LRRTM2 MYO15A CD5 HLA-DMB TIAM1 ATG16L2 NFE2 B2M C16orf54 CARD11 TBC1D3L SPOCK2 CASP1 LSMEM1 MKRN3 LGALS2 LGI4 ADAP1 EME2 GFI1 STAG3 FABP4 MICAL1 HCST IL18 HSPA6 ZNF296 RAB31 PIGA NOD2 LPAR1 XCR1 ITGAX CFP VDR COL20A1 NCAM1 PF4 DLG4 SIX1 SPTBN4 SPRED3 FCER2 PARM1 HLA-B PAX5 SASH3 FHAD1 S100B ABCA7 KLHDC7B FGR CDT1 SAMSN1 PLIN2 CHST7 RGS1 IL21R CD38 APOL6 ITGAM CELF2 MEDAG RPS13 SLAMF7 NEIL1 RPL35A SHISAL2A ANKRD22 PKIA SELL CD300A DUSP8 TEDC1 SH3BP5 FMNL1 IL1B RPL41 CD8B MNT L3MBTL1 PADI2 RCN3 MGAT3 ZNF316 WAS COL7A1 TFEB IDO1 BIRC3 IGSF6 TCERG1L PHLDB3 IFI27 CDHR1 RIPOR2 CRACR2B VNN2 HK3 COXFA4L3 TMC8 EHD1 UNC13D TPBGL PIDD1 IL10RA LMTK1 NPIPB4 SPHK1 RHCG DDX60L ISG15 CD79A S100A4 STK17B ARL4C RELB CEMIP CASS4 CHST15 ABI3 JUNB SORL1 TLR7 TNFAIP6 CLNK AOAH LY75 EGLN3 CCL20 HBEGF KIFC2 MS4A14 RPL15 PCDHA3 UTY ACSL5 LRRK2 SIM2 HLA-DQA1 THEMIS IL1RN KLRD1 CD8A CD300C RASGRP4 SULT1B1 DOT1L AVIL PLEKHN1 RCSD1 VSIR LFNG RASGEF1B SLC11A1 TES CXCR2 INAFM1 ZNF580 PGGHG SIRPB1 HAPLN3 CCDC180 GK SRRM2 KCNE1 ALG1L2 PTCRA MT-ATP6 CUBN CRISPLD2 TRPV3 GPR132 IER2 SDR42E1 TYROBP GPR162 MAPK8IP3 RPS4Y1 ZDHHC2 PIK3R5 USP36 JAKMIP2 SLC7A11 PPP1R12C SLAMF1 L1CAM HOXC6 CAPG CXCL2 GPR65 ZNF257 PAQR6 LAX1 NPIPB5 FAM50A CCDC141 STARD4 HOXB6 CRTC2 MROH6 ITGB3 B3GNT5 ST6GALNAC1 IRF8 LAIR1 MAP4K1 ROBO3 FCGR2B NCR1 TNFSF14 CD36 CSF2RB PTPRE IL1R2 NEFH ARHGDIB RGS2 DUSP4 CDH23 TOX2 ELFN2 XAF1 CD300LF STAT1 SMIM38 PMAIP1 RPL11 CSTA TUBB3 TGFB1 HSH2D MT-ND6 TSPOAP1 CX3CR1 TNNT1 ERICH1 PSMA2 FAM193B CLCF1 ACAP1 CEBPD VAX1 CACNB1 TNFSF15 SYCP2L NEDD9 BCL3 PDGFD STAP1 SH2D3C PCDHA5 SELP CD84 CD53 SGPP2 FOSL2 ARRDC5 CD72 TLR2 DUSP5 SERPINB9 CCR4 BMP6 ANO2 IL12RB1 UBXN11 LAPTM5 FCHO1 FCRLA HCN2 SP140 MT-ATP8 IRF7 PTGES ADGRG3 YPEL4 ACAP3 POU2AF1 JAK3 SYK UPP1 TRERF1 ZFPM1 DERPC TNFRSF18 GPR171 HLA-E RELT VAV3 PTK2B TIMP1 RNF166 ATF3 PTAFR PTGER4 H2BC9 CD3D MFAP5 HOXC4 ARHGAP15 SIGLEC14 RNF125 TTN CD300LB TBX21 SPN PTPN22 KCNIP2 CXCR4 MMRN1 NKG7 COTL1 FPR2 DOK3 AIM2 DNAH17 CITED2 NFATC1 PSD4 GOLGA8A LPAR2 NIBAN1 MMP12 MYB NBPF26 DYSF NBEAL2 CR2 GCNT4 IFI44 PLA2G2D BCL2A1 CD300E SIGLEC12 TLR8 HLA-DPB1 CCL4L2 LCP2 CNN1 JAML P2RY14 RPL23 CHRNE PSMB9 DEF6 NCF2 BICDL1 LTB GNG2 BATF2 HLA-DQB1 CFAP45 TTC24 PNLDC1 PCDHA4 LGALS9 SLA AVPR1A VPS9D1 BCAT1 OASL GJB6 TMEM38B SEMA3C CCDC194 GLT1D1 FCGR3A STXBP2 C11orf91 RASSF5 CHTF18 TSC22D3 CCND2 EVPL RIMBP2 NLRC3 MS4A6A RPS10 WDR86 HLA-DRB5 CNR2 SLC7A7 CD48 STX1B GADD45G EGF RASGRP2 PARVG LTB4R SELPLG P2RY13 MX2 CBFA2T3 CLEC5A ACOT11 S100A9 C11orf21 CD2 GARIN4 HOXA11 KIF19 OSM ARHGEF1 IPCEF1 THBS1 TMEM88 NLRP1 SLFN12L ID1 TRPV2 PCDHA9 MT-CO2 PRDM7 PDCD1 TMEM158 COL9A2 CCDC88B RAB37 HIVEP3 VEGFA TTLL3 STX4 ACKR1 PCDHA8 ANPEP CXCL16 NRIP3 TIGIT PLEKHG2 RAB20 RPS21 GZMA KRI1 EVI2A IFITM1 JCHAIN SFI1 SIRPG ZNF793 H2AC11 APOL3 ARHGAP45 RNF31 BANK1 FUCA1 NPTX1 ARPC4-TTLL3 PTGDR SLAMF8 H3C2 LCP1 DUSP2 FAM107B HLA-A LRRC15 BEST1 CD79B MYO7A MACC1 HS3ST3B1 HOXB3 CDK11A MCTP2 ENTPD1 HCLS1 CD109 MNDA GPAT2 ACSF2 CTSS PER1 FBN2 NFAM1 NELL2 TNFRSF25 SNRNP70 ASTL CXCL5 F3 RPSA2 PIK3AP1 PLK3 IFIT2 ANTXR2 TTC22 IL32 LCNL1 OMG CHRDL1 SLAMF6 SIGLEC10 KCNJ6 TAGAP SEL1L3 DGKA LYPD5 GLIPR1 ST6GALNAC5 DOCK2 ZNF703 GNLY PRSS53 SPAG4 IFFO1 RUNX3 DOK2 MT-CO1 GSDMB FCGR2A CCDC159 PLBD1 FBRS RNF208 ZNF382 CXCR1 JUND ALOX5 RPS14 ITGA2B SPDYA POMC TNFRSF9 TPTEP2-CSNK1E NLRC5 SLC46A3 HLA-C TDRD9 PID1 FTL MT-ND4 H1-10 TCIRG1 TNNI2 INSIG1 HCAR2 SLC24A4 APBB1IP JMJD7-PLA2G4B NFKBIA MS4A7 HLA-DRA GRIN2D EPHA4 STAB1 ALOX15B SGK1 SLC43A2 STEAP4 TNIP3 FCMR STX1A STK32B RUBCNL POU2F2 ELOVL7 PRKCB MYO7B ABTB3 LCN2 ATAD3B PDE4B ADAMTSL4 RTN1 ARL17B TGFBR1 CD3G SKOR1 RPS27 KCNJ15 AKAP5 FCAR GPR183 AIF1 ANKDD1A RPL39 MYCN TIFAB ZNF667 AMPD3 ZNF99 LRRC37A2 CCL3 WIPF1 ARHGAP25 ADGRE1 LEF1 SHFL NFATC2 WDR97 PDLIM7 CEP295NL CARD16 KCNJ2 HBB ZNF665 ARAP2 PRSS23 PRSS21 DDX11 APOBEC3A DDX47 SLC9A7 TRAF3IP3 EPSTI1 APOL1 SEC31B NRGN GDPD3 ZNF385A TNFRSF10D LY9 ANO9 MMP9 NOXA1 LRCH4 GRAP2 NIBAN3 MX1 LIF EIF1AY EBF2 CREB5 H4C13 PSMB8 LRRC37A ARHGAP33 TNNT3 FGD2 HOXB4 CXCR3 REC8 ZNF492

Column: 41467_2024_46906_MOESM11_ESM.xlsx-Supplementary_Table_7-Unnamed_1
Genes (5): IRF4 MYC CD69 JUN CD83

Column: 41467_2024_46906_MOESM11_ESM.xlsx-Supplementary_Table_7-Unnamed_4
Genes (5): CD79A MKI67 MS4A1 CD79B TCL1A

Column: 41467_2024_46906_MOESM11_ESM.xlsx-Supplementary_Table_7-Unnamed_7
Genes (13): KLRB1 CCL5 RORA TCF7 IL7R SELL CXCR4 CXCR6 LEF1 GPR183 FOXP1 CCR7 CD3E

Column: 41467_2024_46906_MOESM11_ESM.xlsx-Supplementary_Table_7-Unnamed_8
Genes (8): SPON2 IL7R KLRD1 KLF2 TXNIP TGFBI CCL4 PRF1

Column: 41467_2024_46906_MOESM11_ESM.xlsx-Supplementary_Table_7-Unnamed_10
Genes (16): TIGIT TNFRSF4 CD28 KLRB1 CXCL13 TOX CD40LG PDCD1 IL6ST CD247 RORA LEF1 CCR7 PASK ICOS TOX2

Column: 41467_2024_46906_MOESM11_ESM.xlsx-Supplementary_Table_7-Unnamed_11
Genes (9): RORA S100A4 CD40LG LTB IL32 KLRB1 CD69 IL7R CXCR6

Column: 41467_2024_46906_MOESM11_ESM.xlsx-Supplementary_Table_7-Unnamed_12
Genes (19): IFI44 IFI44L LY6E IFI6 IFITM1 GZMA STAT1 CXCL13 IFNG CD38 CD69 IFIT3 GZMK RUNX3 IRF7 IFI16 IL2RG IL32 IFI35

Column: 41467_2024_46906_MOESM11_ESM.xlsx-Supplementary_Table_7-Unnamed_13
Genes (14): CCL4 NKG7 CCL5 ANXA1 GZMM DUSP2 FYN KLRG1 XCL1 XCL2 GZMA EOMES CXCR3 GZMK

Column: 41467_2024_46906_MOESM11_ESM.xlsx-Supplementary_Table_7-Unnamed_14
Genes (7): TOX TIGIT CXCL13 PRF1 LAG3 PDCD1 HAVCR2

Column: 41467_2024_46906_MOESM11_ESM.xlsx-Supplementary_Table_7-Unnamed_15
Genes (7): NFKBIA IL32 FOS CD69 IFITM3 IFITM1 IFITM2

Column: 41467_2024_46906_MOESM11_ESM.xlsx-Supplementary_Table_7-Unnamed_16
Genes (9): IL32 TNFRSF4 FOXP3 ICOS TNFRSF18 CTLA4 BATF TIGIT IL2RA

Column: 41467_2024_46906_MOESM11_ESM.xlsx-Supplementary_Table_7-Unnamed_17
Genes (5): MKI67 CXCL13 HMGB2 HMGN2 TOP2A

Column: 41467_2024_46906_MOESM11_ESM.xlsx-Supplementary_Table_7-Unnamed_18
Genes (14): RORA IL17F IRF4 BATF DUSP4 BATF3 STAT3 IL21R CTLA4 IL2RA IL26 IL17A CCL20 IL4R

Column: 41467_2024_46906_MOESM11_ESM.xlsx-Supplementary_Table_7-Unnamed_19
Genes (13): FCGR3A CMC1 NKG7 KLRC4 PRF1 SPON2 KLRC3 KLRD1 FOSL2 GNLY GZMB CX3CR1 CTSW

Column: 41467_2024_46906_MOESM11_ESM.xlsx-Supplementary_Table_7-Unnamed_20
Genes (16): APOE A2M SELENOP APOC1 C1QB CD68 SPP1 FCER1G CD14 C1QC CD74 MSR1 C1QA FCGR3A CTSB CD163

Column: 41467_2024_46906_MOESM11_ESM.xlsx-Supplementary_Table_7-Unnamed_21
Genes (17): PLTP CD163 CSF1R C1QC CD68 SIRPA FCGR3A MRC1 CD14 CXCL2 SELENOP IL1B SPP1 C1QA C1QB APOE CD40

Column: 41467_2024_46906_MOESM11_ESM.xlsx-Supplementary_Table_7-Unnamed_22
Genes (18): CD14 FCN1 CCL8 IL1RN LILRB2 CD274 CD68 IL1B CCL2 CXCL10 S100A9 CXCL11 SERPINA1 LGALS9 LILRB4 LYZ S100A8 FCGR2A

Column: 41467_2024_46906_MOESM11_ESM.xlsx-Supplementary_Table_7-Unnamed_23
Genes (7): C1QA SELENOP C1QC C1QB SPP1 PLTP LYVE1

Column: 41467_2024_46906_MOESM11_ESM.xlsx-Supplementary_Table_7-Unnamed_24
Genes (12): CXCL2 CSF3R IL1B SOD2 CXCL8 LYZ CCL3L3 CD14 G0S2 CXCL3 S100A9 S100A8

Column: 41467_2024_46906_MOESM11_ESM.xlsx-Supplementary_Table_7-Unnamed_25
Genes (6): CLEC9A C1orf54 SERPINB1 XCR1 HLA-DPA1 IDO1

Column: 41467_2024_46906_MOESM11_ESM.xlsx-Supplementary_Table_7-Unnamed_26
Genes (7): CD1C HLA-DPA1 FCER1A HLA-DRA CST3 HLA-DQB1 HLA-DPB1

Column: 41467_2024_46906_MOESM11_ESM.xlsx-Supplementary_Table_7-Unnamed_27
Genes (6): FSCN1 IDO1 LAMP3 CD274 HLA-DQA1 CCR7

Column: 41467_2024_46906_MOESM11_ESM.xlsx-Supplementary_Table_7-Unnamed_28
Genes (6): LILRB2 CSF1R SERPINA1 LST1 AIF1 FCGR3A

Column: 41467_2024_46906_MOESM11_ESM.xlsx-Supplementary_Table_7-Unnamed_29
Genes (5): IRF7 GZMB TCF4 IRF8 IL3RA

Column: 41467_2024_46906_MOESM19_ESM.xlsx-Supplementary_Table_15-Unnamed_1
Genes (13): HLA-DOA GZMK HLA-DOB CCL2 CD8A ICOS CXCL9 CCL4 CXCL10 CCL3 IRF1 HLA-DMB HLA-DMA

Column: 41467_2024_46906_MOESM19_ESM.xlsx-Supplementary_Table_15-Unnamed_2
Genes (8): EOMES GZMB GZMA CD8A IFNG CXCL10 TBX21 CXCL9

Column: 41467_2024_46906_MOESM19_ESM.xlsx-Supplementary_Table_15-Unnamed_3
Genes (18): IDO1 CCL5 CMKLR1 CD27 NKG7 HLA-DQA1 PDCD1LG2 LAG3 HLA-DRB1 PSMB10 TIGIT STAT1 CXCR6 HLA-E CD274 CXCL9 CD276 CD8A
